Paper: PMC8160385
Gene lists read by software from the paper's tables and supplementary files (Rummagene). Names were converted to human gene symbols, whatever the organism studied; row order is not kept.

Column: Table_1.DOCX-0-Gene
Caption: greater than 0.99, and the amplification efficiency of primer pairs were 92.943 to 99.76% (**Supplementary Table 1**)  Click here for additional data file
Genes (7): RPL13, ACTB, HPRT1, TBP, TUBB, NONO, HMBS

Column: fphys-12-676864.nxml--Gene_symbol
Caption: average Ct values of 20.25 to 25.15, were reference genes with low abundance expression (**Table 4**)  The average Ct values of the 14 reference genes in chicken primary preadipocytes and mature adipocytesPPIAβ2MGAPDHTFRCHPRT118SYWHAZ
Genes (12): RPS7, HPRT1, GAPDH, TBP, HMBS, TUBB, NONO, ACTB, YWHAZ, TFRC, RPL13, PPIA

Column: fphys-12-676864.nxml--Gene
Genes (7): TUBB, RPS7, HMBS, TBP, NONO, ACTB, RPL13

Column: fphys-12-676864.nxml--Gene_1
Genes (5): GAPDH, PPIA, TFRC, HPRT1, YWHAZ
